Paper: PMC8628011
Source: Rummagene, which extracts columns of genes from supplementary tables. Genes are given as human symbols even where the study used another organism, and not in the table's order.

Column: mmc1.docx-0-Genes
Genes (11): ATP2A2, ATP2A3, ATP6V1B2, ATP6V1C2, CA2, CALB1, SLC26A9, SLC4A4, SLC4A5, SLC4A7, SLC8A1
